Paper: PMC7811027
Gene lists read by software from the paper's tables and supplementary files (Rummagene). Names were converted to human gene symbols, whatever the organism studied; row order is not kept.

Column: 41467_2020_20492_MOESM5_ESM.xlsx-hypermeth_CGIs_traditional-Gene_symbol
Caption: identifying differentially methylated genes with promoter CGIs in paired cancerous and normal lung tissue samples**2**  Supplementary Data 2
Genes (588): ABHD12B ACP5 ACTA1 ACVRL1 ADAM12 ADAMTS1 ADAMTS15 ADAMTS16 ADAMTS20 ADAMTS5 ADAMTSL3 ADARB2 ADCY4 ADCY8 ADCYAP1 ADRA1D ADRB3 AJAP1 AKAIN1 AKR7L ALDH3A1 ALOX12 ALX3 ANKRD30B ANKRD34C ARHGAP6 ARHGEF4 ARL5C ARPP21 ARSG ASCL4 ASTN1 B4GAT1 BANK1 BCAN BHLHA9 BHMT2 BNC1 BNC2 BRINP1 BRINP2 BSCL2 BTN1A1 C10orf53 C14orf39 C1orf141 C1orf87 C1orf94 C5orf63 CA10 CA3 CACNA1C CACNA1E CACNB2 CBLN1 CBLN2 CBLN4 CBR1 CCBE1 CCDC17 CCDC178 CCDC180 CCDC181 CCDC184 CCDC22 CCDC8 CCDC81 CD1D CDH11 CDH4 CDH7 CDH8 CDK2AP1 CDKN2A CDX1 CELF2 CENPVL2 CERS3 CFAP100 CFAP144 CFAP251 CFAP44 CHCHD5 CHRM2 CIDEA CLDN18 CLEC14A CLVS2 CMTM2 CNGA3 CNKSR2 CNMD CNTN1 CNTN5 CNTNAP3B CNTNAP5 COL16A1 COL21A1 COL6A5 COLEC11 COX4I2 COX7A1 CPT1C CPXM1 CRHBP CRYGD CSGALNACT1 CSMD1 CXCL14 CXCL5 CXCL6 CYP11A1 CYP27A1 CYP2E1 CYTL1 CYYR1 DAW1 DBX1 DCAF12L1 DCAF12L2 DCDC2C DLC1 DLEC1 DLEU7 DLK1 DNAH8 DOK6 DPP10 DPP6 DPYS DRD2 DSCAM DTNA EBF3 ECRG4 ECT2L EDN3 EDNRB ELAVL2 ELAVL4 ELMO1 EPHA10 EPHA7 EPHX3 FAIM2 FAM110C FAM135B FAM228A FAT1 FBN2 FBXL7 FERD3L FES FEZF2 FGF13 FILIP1L FLI1 FMN2 FOLH1 FOXC2 FOXD4L3 FOXD4L4 FOXD4L6 FOXG1 FOXI2 FOXL1 FOXR1 FREM3 FRMPD4 FRZB FUT9 FZD10 FZD2 GABRA2 GABRA4 GABRA5 GABRG3 GABRQ GAD2 GAL3ST3 GALNT13 GALNT17 GALR1 GAS7 GATA6 GCM2 GDF10 GDF6 GFRA1 GGN GGTLC1 GHR GHSR GLB1L GLT1D1 GNA12 GP1BB GPNMB GPR158 GPR25 GPR26 GPR6 GPR75-ASB3 GPRASP3 GRIA4 GRID2IP GRIK1 GRIK2 GRIK3 GRIN2A GRM6 GRM7 GRP GSX1 GUCY2D H1-5 H2AC11 H2BC3 H2BC9 H3C12 H3C3 H3C8 H4C1 H4C4 HCN1 HCRTR2 HLA-DPA1 HMGCLL1 HMX1 HORMAD2 HOXA2 HOXA5 HOXB1 HOXC12 HOXC4 HOXC5 HOXD12 HOXD13 HOXD4 HS3ST1 HS3ST2 HS3ST4 HSPB6 HTR1A HTR1B HTR2C HTRA4 IFFO1 IGSF21 INPP5D INSC IQUB IRF4 IRX1 ISL1 ITGA8 ITPRIPL1 IZUMO2 KATNAL2 KCNA1 KCNA3 KCNA4 KCNA5 KCNA6 KCNAB1 KCNC2 KCNE3 KCNE5 KCNG2 KCNIP4 KCNJ10 KCNJ2 KCNJ3 KCNV1 KCTD8 KDM2B KHDRBS2 KLHDC7B KLHL33 KLHL34 KLHL40 KRABD1 KRT72 KRT81 L1TD1 LDHAL6A LDOC1 LEP LHCGR LIF LMX1A LPL LRATD1 LRRN1 LRRTM1 LTB4R2 LTF LURAP1 LUZP2 LYPD5 LYPLAL1 MAB21L2 MARCHF1 MARCHF11 MDGA2 MGAT4D MICU3 MMD2 MMP16 MNX1 MOCS1 MOS MTNR1A MTNR1B MYF6 MYO3A MYOD1 NACAD NBEA NCAM2 NEFL NEFM NKAPL NKX1-1 NKX2-6 NMBR NODAL NOL4 NOX4 NPR2 NPY NPY4R NR2E1 NRG3 NRN1 NRXN1 NRXN3 NTF3 NTMT1 NTRK3 NUDT10 NXPH1 OLFM1 OLIG2 OLIG3 OPRM1 ORAI3 OSR1 OTP OTX2 PABPC1L2A PABPC1L2B PABPC3 PABPC5 PAH PAPOLB PARP15 PAX1 PAX2 PAX6 PAX8 PAX9 PCDH10 PCDH17 PCDH19 PCDH7 PCDH8 PCDHA10 PCDHA12 PCDHA2 PCDHA3 PCDHA4 PCDHA7 PCDHA8 PCDHA9 PCDHGA12 PCDHGA5 PCDHGA8 PCDHGB4 PCDHGB6 PCSK1 PDGFD PDLIM4 PDZRN4 PEAR1 PF4 PF4V1 PFN3 PHOX2A PKIA PLAAT5 PLXDC2 PM20D1 PON1 POU3F3 POU3F4 POU4F2 POU4F3 PPP1R2B PRDM13 PRKAR1B PRKG1 PRLHR PRR23B PRR23C PRRG1 PSMA8 PTF1A PTGDR PTGER4 PTGR3 PTPN20 PXDN RAB37 RALYL RARRES2 REC8 REM1 RGS3 RIC3 RIIAD1 ROBO2 RSPH6A RSPO2 RUFY4 RUNX1T1 RXFP3 RYR2 SALL3 SARM1 SCT SEC31B SESN3 SFRP1 SFRP2 SFRP4 SGCZ SHANK2 SHCBP1L SHOX SIPA1 SIX3 SIX6 SKOR2 SLC13A3 SLC15A3 SLC16A8 SLC25A2 SLC25A46 SLC27A6 SLC2A14 SLC32A1 SLC43A3 SLC49A3 SLC5A7 SLC6A1 SLC6A7 SLFN12L SLIT2 SLITRK2 SLITRK4 SMIM10 SMIM17 SMOC2 SNTG1 SORCS1 SORCS3 SOX1 SOX11 SOX15 SOX17 SOX3 SPAG16 SPAG6 SPON1 SRRM4 SST SSTR5 ST6GAL2 ST8SIA3 ST8SIA5 STK33 SYN3 SYNDIG1 SYNPR SYT10 SYT9 TACC1 TBC1D30 TBPL2 TBR1 TBX15 TBX20 TBX3 TBX4 TBX5 TBXT TCEA2 TCERG1L TCF21 TCP11 TF TFAP2B THSD7B TIMP4 TMEM106A TMEM108 TMEM132C TMEM132D TMEM190 TMEM204 TMEM240 TNFRSF10C TNFRSF6B TRAM1L1 TRH TRIM58 TRPA1 TRPC3 TSPYL5 TTC34 TUNAR TUSC3 TVP23A UCN ULBP1 USP6 VIPR2 VMO1 VSTM2A VSTM2B VSX1 VSX2 VWC2 WDR17 WNT5A WT1 ZAR1 ZC4H2 ZDHHC15 ZFHX4 ZFP28 ZFP42 ZFYVE28 ZIC1 ZIC3 ZIC4 ZIK1 ZKSCAN7 ZNF132 ZNF135 ZNF154 ZNF175 ZNF177 ZNF208 ZNF215 ZNF229 ZNF300 ZNF354C ZNF382 ZNF418 ZNF454 ZNF470 ZNF471 ZNF492 ZNF501 ZNF502 ZNF528 ZNF560 ZNF568 ZNF578 ZNF658 ZNF660 ZNF671 ZNF677 ZNF681 ZNF71 ZNF717 ZNF728 ZNF729 ZNF730 ZNF814 ZNF835 ZNF875 ZNF879 ZPBP ZPBP2 ZSCAN1

Column: 41467_2020_20492_MOESM5_ESM.xlsx-hypermeth_CGIs_CHALM-Unnamed_3
Caption: identifying differentially methylated genes with promoter CGIs in paired cancerous and normal lung tissue samples**2**  Supplementary Data 2
Genes (953): ABCC6 ACAN ACP5 ACSS3 ACTA1 ACVRL1 ADAM12 ADAMTS1 ADAMTS12 ADAMTS15 ADAMTS16 ADAMTS18 ADAMTS20 ADAMTS5 ADAMTSL3 ADARB2 ADCY8 ADCYAP1 ADCYAP1R1 ADGB ADGRA1 ADGRB1 ADHFE1 ADIRF ADM5 ADRA1A AGAP2 AIRE AJAP1 AKAIN1 AKR1B1 AKR7L ALOX5 ALPL ANKRD30B ANKRD34C ANPEP ANXA3 APEX2 API5 APOB ARHGAP12 ARHGEF5 ARL5C ARMCX5 ARPP21 ASTN1 ATCAY ATN1 AUTS2 BAHCC1 BANK1 BCAN BECN1 BHLHA9 BHLHE22 BHLHE23 BHMT2 BLTP3B BNC1 BNC2 BORCS7 BPTF BRINP1 BRINP2 BRWD3 BSCL2 BSX BTN1A1 C14orf39 C1QL2 C1QTNF4 C1orf141 C1orf167 C1orf87 C1orf94 C5orf63 C8orf34 CA10 CA3 CACNA1A CACNA1C CACNB2 CACNG3 CADM3 CALN1 CAPN1 CARTPT CATSPERT CAVIN3 CBL CBLN1 CBLN2 CBLN4 CCBE1 CCDC146 CCDC177 CCDC178 CCDC180 CCDC184 CCDC74B CCDC8 CCDC81 CCN1 CCND2 CCNE1 CCNH CD1D CD200 CDCP1 CDH11 CDH13 CDH4 CDH6 CDH7 CDH8 CDHR1 CDK18 CDK2AP1 CDKL1 CDKN2A CELF2 CEP20 CFAP144 CFAP161 CFAP251 CFAP44 CFAP46 CFAP65 CHAT CHCHD5 CHODL CHRM2 CHST8 CIDEA CIMIP1 CLEC14A CLVS2 CNGA3 CNIH3 CNMD CNRIP1 CNTLN CNTN1 CNTN4 CNTN5 CNTNAP1 CNTNAP2 CNTNAP3B CNTNAP5 COA7 COL15A1 COL16A1 COL21A1 COL25A1 COL2A1 COL4A2 COL5A1 COL5A3 COL6A5 COLEC11 COLEC12 CORO1A COX17 COX4I2 COX7A1 CPT1C CPXM1 CPZ CRHBP CRIP3 CRISPLD1 CRMP1 CRTAC1 CSGALNACT1 CSK CSMD1 CSMD2 CSNK2A2 CST3 CSTF2T CTNNA2 CTSL CUL4B CUX2 CWH43 CXCL14 CXCL5 CXCL6 CYP11A1 CYP27A1 CYTL1 CYYR1 DAB1 DAPK2 DAW1 DBX1 DCAF12L2 DCDC2C DCTN2 DCTN5 DGKK DHH DIRAS1 DIRAS2 DKK2 DLC1 DLGAP1 DLGAP2 DLK1 DNAH9 DNAI2 DNAJC6 DNAL4 DOCK11 DOK6 DPP10 DPP6 DPYS DRC1 DRD2 DRGX DSCAM DYM DYNLT5 EBF3 ECEL1 ECRG4 EDIL3 EDN3 EDNRB EEF2K EFCAB12 EFHC2 EFS EGFL6 EHD2 ELAPOR2 ELAVL2 ELAVL4 ELMO1 ENG ENPEP ENTREP1 EPB41L3 EPDR1 EPHA10 EPHA7 EPHB1 ERBB4 ESR1 FAM110C FAM135B FAM221A FAM43B FAT1 FBLN5 FBN2 FBXL7 FERD3L FES FEV FEZF2 FFAR4 FGF13 FGF14 FGF20 FGF3 FILIP1L FLI1 FLRT2 FLT4 FMN2 FN3KRP FOLH1 FOXC2 FOXD4L3 FOXF1 FOXI2 FOXL1 FOXP1 FREM3 FRMPD4 FRZB FTSJ1 FUT9 FZD10 GAB3 GABRA2 GABRA4 GABRA5 GABRG3 GABRQ GAD2 GAL3ST3 GALNT13 GALNT17 GALR1 GAS7 GATA6 GDF10 GDF6 GDNF GFRA1 GHR GJA4 GK GLDN GLI1 GLRA1 GLRB GLRX5 GLT1D1 GNA12 GNAS GNG7 GNL3L GOT1 GP1BB GPC6 GPM6A GPNMB GPR12 GPR139 GPR149 GPR158 GPR26 GPR6 GPR68 GPR75-ASB3 GPRASP3 GPRIN3 GRAMD1C GRIA3 GRIA4 GRIK1 GRIK2 GRIK3 GRIN2A GRIN3A GRM1 GRM6 GRM7 GRP GSG1L GSPT2 GSX1 GTF2IRD1 GUCY2D H1-5 H2AC11 H2AC19 H2BC3 H2BC9 H3C12 H3C3 H4C1 H4C4 HBA1 HCN1 HCRTR2 HECW2 HFM1 HHIP HIF3A HIVEP3 HMCN2 HMGCLL1 HMX1 HOXA2 HOXB1 HOXC4 HOXC5 HOXD12 HOXD13 HOXD3 HOXD4 HS1BP3 HS3ST2 HTR1A HTR1B HTR1E HYDIN IFFO1 IGLON5 IGSF21 IGSF3 IKZF1 IL1R1 IL1RAPL2 INPP5D INSC IQSEC1 IQSEC3 IRX1 IRX6 ISL1 ITGA8 ITPRID2 ITPRIPL1 IZUMO2 JAM2 JAM3 KANK1 KANK4 KATNAL2 KAZN KCNA1 KCNA3 KCNA5 KCNA6 KCNAB1 KCNC2 KCNE3 KCNH2 KCNH5 KCNH8 KCNIP1 KCNIP4 KCNJ10 KCNJ2 KCNJ3 KCNJ5 KCNK17 KCNQ5 KCNV1 KCP KCTD8 KDM2B KDR KHDC4 KHDRBS2 KIAA1210 KIAA1217 KIF5A KIRREL1 KIRREL3 KLC3 KLF8 KLHL34 KLHL40 KLHL5 KLK13 KRT81 KXD1 L1CAM LANCL3 LDOC1 LHFPL3 LHX8 LIF LIMCH1 LIN28A LINGO2 LIPG LLGL1 LMLN LMX1A LPL LRATD1 LRFN3 LRGUK LRMDA LRP4 LRRC38 LRRC3B LRRC47 LRRN1 LRRTM1 LTBR LTF LURAP1 LUZP2 LY6H LYPLAL1 MAB21L2 MADCAM1 MAF MAGEE1 MAP3K1 MARCHF1 MARCHF11 MATK MATN2 MCF2L2 MDFIC MDGA2 MEGF10 MEIS2 METTL24 METTL27 MGAT4D MICU3 MIPOL1 MMD2 MMP14 MMP2 MNX1 MOBP MOCS1 MOS MOSPD2 MPPED1 MSANTD4 MT1H MTNR1A MTNR1B MYF6 MYL9 MYO3A MYOD1 NAT16 NCAM2 NCAN NDN NDUFS3 NDUFV2 NECAB1 NEFL NET1 NEUROG1 NEUROG3 NFATC4 NFIX NHS NINJ2 NKAIN2 NKAPL NKX1-1 NKX2-6 NLRP14 NMBR NMRK2 NODAL NOL4 NOS1 NOVA1 NOX4 NPAS4 NPFFR1 NPM2 NPPB NPR2 NPTX2 NPY NPY4R NR0B1 NR2E1 NRG3 NRN1 NRN1L NRXN1 NRXN3 NSG1 NTF3 NTM NTMT1 NTRK3 NUDT10 NXPH1 NYNRIN OBI1 OLFM1 OLIG1 OLIG2 OLIG3 OPRM1 ORMDL2 OSBPL11 OTOP1 OTOP2 OTP OTX2 P2RX2 PABPC3 PABPC5 PAK5 PALLD PALM2AKAP2 PAPOLB PAPPA PARP11 PARP15 PAX1 PAX2 PAX6 PAX8 PCDH10 PCDH17 PCDH19 PCDH7 PCDHA12 PCDHA4 PCDHA6 PCDHA7 PCDHAC2 PCDHGB4 PCDHGB5 PCDHGB6 PCK2 PCSK2 PCSK5 PDE10A PDE1C PDGFD PDZRN4 PEAR1 PEX5 PF4 PFN3 PHACTR3 PHC1 PHF3 PHKA1 PHOX2A PHYHIP PICALM PIEZO2 PIGQ PIK3CD PKIA PKN3 PKNOX2 PLAAT5 PLD3 PLPPR1 PLPPR2 PLSCR4 PLVAP PLXDC2 PLXNA3 PLXNA4 PM20D1 PNPT1 PODN POGZ POLR2D PON1 POU3F3 POU3F4 POU4F2 POU4F3 POU6F1 PPP1R1B PPP4R4 PRDM16 PRKAR1B PRKCB PRKG1 PRMT8 PROX1 PRRG1 PRRT3 PRSS3 PSMG4 PTF1A PTGDR PTPN20 PTPRT PTPRZ1 PVALEF PXDN RAB9B RALYL RANBP17 RAP1A RARRES2 RASGEF1C RASGRF1 RBFOX1 REM1 RGS22 RGS3 RGS7BP RIC3 RIIAD1 RLN2 RMC1 ROBO2 RPS6KA6 RSPH6A RSPO1 RSPO2 RTL4 RTL8B RTN2 RUNDC3A RUNX1T1 RWDD1 RXFP3 RYR1 RYR2 RYR3 SALL3 SARM1 SCAMP5 SCARA3 SCGN SCUBE1 SDHC SEC31B SEMA6D SERINC5 SERTM1 SESN3 SETBP1 SETMAR SEZ6 SFRP1 SFRP2 SFRP4 SGCZ SH3GL2 SH3GL3 SHANK2 SHD SHISA6 SHISA9 SHROOM4 SIX3 SKOR2 SLC13A3 SLC16A2 SLC16A7 SLC1A6 SLC25A16 SLC25A46 SLC27A6 SLC32A1 SLC35D2 SLC40A1 SLC43A3 SLC46A2 SLC49A3 SLC5A7 SLC5A8 SLC60A1 SLC6A1 SLC6A15 SLC6A17 SLC6A2 SLC6A7 SLC7A2 SLC7A3 SLC9A3 SLFN12L SLIT2 SLIT3 SLITRK2 SLITRK4 SLITRK5 SMAD9 SMIM10 SMIM17 SMOC2 SNCAIP SNTG2 SNU13 SNX16 SNX32 SORCS1 SORCS2 SORCS3 SOX1 SOX11 SOX14 SOX15 SOX17 SOX3 SPAG16 SPATA13 SPATA6 SPON1 SRC SRPK2 SRRM4 SRSF10 SRSF3 SST SSTR1 SSTR4 SSTR5 ST6GAL2 ST8SIA3 ST8SIA5 ST8SIA6 STAC2 STK11IP STXBP6 SYN3 SYNC SYNDIG1 SYNE1 SYNPR SYT10 SYT6 SYT9 TAC1 TACC1 TACR3 TAF12 TAL1 TBC1D30 TBL1XR1 TBPL2 TBX15 TBX20 TBX3 TBX4 TBX5 TBXT TCEA2 TCERG1L TCF21 TCF4 TEKT3 TEKTL1 TF TFAP2B TFDP2 THSD7B THY1 TIMP4 TM9SF3 TMC7 TMEM106A TMEM108 TMEM132C TMEM132D TMEM132E TMEM150C TMEM161A TMEM190 TMEM240 TMEM255A TMEM45B TMOD2 TMTC1 TNFRSF10C TNFRSF25 TNK1 TNKS2 TRAM1L1 TRH TRIM58 TRNAU1AP TRPA1 TRPC3 TRPC6 TRPS1 TSHZ3 TSLP TSN TSPAN6 TTC34 TTC38 TTLL10 TTYH2 TULP1 TUNAR TUSC1 TUSC3 TWIST2 UBE2Q1 UBE3B ULBP1 UNCX URI1 USP14 UTF1 VAT1L VEGFC VENTX VMA21 VSNL1 VSTM2A VSTM2B VSX1 VWC2 WDR26 WDR72 WNT2B WNT3A WNT5A WRAP53 WSCD1 WT1 XKR6 XPNPEP1 XRCC5 YEATS2 ZAR1 ZBTB24 ZBTB44 ZC4H2 ZDHHC15 ZFHX4 ZFP28 ZFPM2 ZFYVE28 ZIC1 ZIC3 ZIK1 ZKSCAN7 ZNF132 ZNF135 ZNF154 ZNF175 ZNF177 ZNF208 ZNF229 ZNF300 ZNF322 ZNF354C ZNF382 ZNF418 ZNF454 ZNF470 ZNF471 ZNF492 ZNF501 ZNF502 ZNF528 ZNF558 ZNF560 ZNF568 ZNF578 ZNF592 ZNF620 ZNF624 ZNF638 ZNF658 ZNF660 ZNF662 ZNF671 ZNF677 ZNF71 ZNF717 ZNF728 ZNF729 ZNF730 ZNF75D ZNF773 ZNF814 ZNF835 ZNF875 ZNF878 ZNF883 ZNF92 ZPBP ZSCAN1 ZSCAN18 ZSWIM2

Column: 41467_2020_20492_MOESM6_ESM.xlsx-hypometh_DMR_traditional-Gene_symbol
Caption: DMRs between LUAD and SCLC using both the traditional and CHALM methods (Supplementary Data **3**)  Supplementary Data 3
Genes (987): ABO ACADS ACOT12 ACOT7 ACSM6 ACSS1 ACTL6B ACTN2 ADAM32 ADAMTS10 ADAMTS17 ADAMTS2 ADAMTS20 ADAMTSL5 ADAP1 ADCY2 ADCY4 ADCY8 ADGRE1 ADGRG1 ADISSP ADPRHL1 ADRA1B ADRB1 ADRB3 AGPAT3 AGRN AGTR1 AHDC1 AHNAK2 AJAP1 ALDH1A3 ALDH3B2 ALG10B ALPK3 ALX3 AMN ANK1 ANKS1B ANO5 ANPEP ANTXRL ANXA8 AP1S1 APC APCDD1L APOBR ARHGAP10 ARHGAP30 ARHGAP45 ARHGEF10 ARHGEF10L ARHGEF16 ARHGEF4 ARL10 ARRDC2 ARSD ARSL ASB7 ASCL1 ASCL2 ASIC2 ASMT ASPG ASS1 ASTN2 ATAD3B ATG9B ATP4B ATP6V1H ATP8A2 AVPR1A AXL AZGP1 B3GAT2 B3GNT3 BAALC BARHL2 BARX2 BCAN BCL2 BCOR BHLHE22 BHLHE23 BICC1 BMP8A BNC1 BOLL BTBD19 C12orf56 C19orf84 C1QL1 C1QL3 C1QTNF6 C1R C2CD4B C2CD4C C3 C8orf88 CACNA1C CACNA1H CACNA1I CACNB2 CACNG2 CACNG6 CACTIN CALHM3 CALHM6 CAMK2N1 CAPZB CASZ1 CAV2 CBLN1 CCDC13 CCDC177 CCDC85C CCER2 CCL20 CCND1 CCNQ CCT8L2 CD163L1 CD22 CD37 CD47 CD99 CDA CDC42EP4 CDH11 CDH2 CDH8 CDK2AP1 CDK5R2 CDO1 CDSN CEACAM16 CEACAM3 CELF2 CELF4 CEP72 CFAP53 CFAP74 CGAS CHAD CHGA CHMP1B CHODL CHST2 CHST7 CIART CIBAR1 CIDEB CITED4 CLCN4 CLDN1 CLDN9 CLEC18A CLEC18C CLIP3 CLMP CLSTN2 CNGA3 CNIH3 CNKSR2 CNNM1 CNR2 COL18A1 COL19A1 COL22A1 COL23A1 COL4A5 CPNE8 CPNE9 CPT1A CPT1C CRACDL CRACR2A CREB3L1 CRLF2 CRTC1 CRYBG2 CSF2RA CSMD2 CTAGE1 CTBP2 CTDP1 CTDSP2 CTNND2 CTSD CTSL CWH43 CXXC1 CXXC5 CYP2A13 CYP2A6 CYP2A7 CYP2B6 CYP2E1 CYP2F1 CYP2S1 CYP2W1 DAB2IP DAD1 DBH DBX2 DCTN1 DDX25 DDX31 DDX43 DDX51 DES DGKE DGKQ DGKZ DHRS7C DIO3 DIP2A DLGAP1 DLGAP2 DLL4 DLX1 DLX2 DMD DMKN DNAH9 DNAJC6 DNMT3A DOK7 DPP6 DPYSL4 DSC1 DUSP22 DYRK1B DZIP1 EBF3 EBF4 ECEL1 EDDM3A EFCC1 EFNA5 EFS EGR4 EHBP1L1 EHD2 EIF3D EIF5A2 EIPR1 ELANE ELAVL4 ELFN2 EMILIN2 EMX2 EN2 ENTREP2 EPHB4 EPHB6 EPS8L1 EPS8L2 ERG ESPNL ETNK2 ETV5 EVPL EVPLL EXOSC4 EXT1 EYA4 F2RL3 FABP3 FABP5 FAIM2 FAM131A FAM131B FAM168B FAM20C FAM222A FAM43B FAM47C FAM78B FAM81A FAR2 FAT1 FAT4 FBL FBLL1 FBLN1 FBN1 FBXO17 FBXO27 FBXO41 FCGBP FCGR2A FCRLB FFAR2 FFAR4 FGF12 FGF13 FGF19 FGF3 FGFBP3 FGFRL1 FIBCD1 FIGN FKBP11 FLRT1 FLT1 FLT3 FMN1 FOXB1 FOXC1 FOXC2 FOXD1 FOXD4L4 FOXE3 FOXG1 FOXP1 FOXQ1 FRRS1L FSCN2 FUT3 FUT4 FXYD1 FXYD5 FXYD7 FZD10 FZD2 FZD9 GABRA5 GABRB3 GABRG3 GAD1 GADD45B GALK1 GALNT9 GALR3 GAS1 GAS7 GATA3 GATA6 GATM GCNT2 GDA GDF10 GDF6 GFI1 GFPT2 GINS2 GIPC2 GJA1 GJD4 GLI3 GLP2R GLRX3 GLT1D1 GMDS GNAL GNB1L GNG4 GOLGA3 GOLGA6L7 GOLGA8K GPC1 GPER1 GPR135 GPR139 GPR150 GPR153 GPR26 GPR37 GPR75-ASB3 GPR88 GPRASP1 GPRASP3 GRAMD1B GRIN2B GRM8 GSE1 GSG1L2 GUCY1A2 GYG2 H2AC11 H2AC25 H2BC26 H3C12 H3C4 H3C7 H4C5 HAAO HAS2 HDGFL3 HECW1 HES2 HES3 HES6 HHEX HIPK3 HIPK4 HMX1 HMX3 HNF1B HOOK2 HOPX HOXA10 HOXA13 HOXB7 HOXC12 HOXC13 HOXC4 HOXC6 HOXD13 HOXD8 HPCAL1 HPDL HR HSF4 HSPA8 ID4 IFITM10 IFNL3 IGF2 IGFBP3 IGLL1 IL1RAP IL27 IL3RA INA INHBA INSL3 INSM1 INSM2 IQANK1 IQSEC1 IQSEC3 IRF4 IRS4 IRX1 IRX2 ISG15 ISYNA1 ITGA4 ITGAD ITGB2 IYD JAKMIP3 JHY JPH2 JPH3 KAZALD1 KAZN KCNA5 KCNA7 KCNAB2 KCNC4 KCNH4 KCNIP3 KCNJ18 KCNK10 KCNK13 KCNN2 KCTD1 KCTD11 KCTD15 KCTD8 KDM4B KDM4C KDM6B KIAA0513 KIF25 KIF26A KIRREL1 KLF8 KLHDC7A KLK5 KLK6 KNDC1 KRT77 LAMB1 LAPTM4A LAYN LEPR LGALS7 LGALS7B LHFPL2 LHFPL3 LHX1 LHX2 LMF1 LMF2 LMO4 LMTK3 LPAR5 LPCAT2 LRATD1 LRFN1 LRFN5 LRIG1 LRRC4 LRRK1 LTB4R LTO1 LY9 LYNX1 LYPD5 MAB21L1 MAD1L1 MAGIX MAP1LC3A MAP3K4 MAPK9 MARCKS MAST4 MATK MBL2 MCF2L MDFI MEAK7 MED16 MEGF6 MEIOC MEIS2 MEOX1 MEST METRNL MFAP3L MGST2 MICA MICALL2 MN1 MOS MRGBP MRTFA MSC MSLN MSN MSX2 MTA2 MUC16 MUC2 MUC5AC MUC5B MXRA8 MYADM MYEOV MYL7 MYO15B MYO1F N4BP3 NALF1 NAP1L5 NAPSA NAV1 NBPF10 NBPF15 NCOR2 NCR2 NECAB1 NECAB2 NEFH NEFM NEXMIF NFIB NHLH2 NHSL1 NHSL3 NID2 NKAIN3 NKPD1 NKX1-1 NKX1-2 NKX2-4 NKX2-6 NKX6-2 NNAT NOP53 NOS1 NOTO NOTUM NPAS4 NPBWR1 NPR3 NPY4R NR2F2 NR3C2 NR5A1 NRARP NRCAM NRG3 NRIP3 NRN1 NRXN2 NSMF NTF3 NTF4 NTN1 NTSR1 NUPR2 OLFM1 ONECUT1 ONECUT2 ONECUT3 OPCML OPHN1 OR1F1 OR1M1 OR2V2 OR4F29 ORAI3 OSBPL5 OSGIN1 OSR1 OTOS PADI1 PADI3 PADI4 PADI6 PARP11 PAX1 PAX5 PAX7 PCDH19 PCDH7 PCDH8 PCDHGC3 PCDHGC5 PCSK6 PDAP1 PDE10A PDE1C PDE4A PDE4D PDE4DIP PDE6B PDXK PDZRN3 PDZRN4 PENK PGAP4 PGGHG PHOX2B PHYKPL PIEZO1 PIK3R5 PIMREG PIRT PITX2 PIWIL1 PKHD1 PKP3 PLA2G2C PLA2G2D PLA2G2F PLA2G4A PLD4 PLEKHN1 PLG PLPP2 PMEPA1 PODNL1 POTEA POU3F2 POU3F3 POU3F4 POU4F3 PPIF PPP1R14C PPP2R3B PPP4R3A PPP4R4 PRAG1 PRDM13 PRDM6 PRDM8 PREX1 PRKAR1B PRKCG PRMT2IP PRMT6 PROB1 PRRX2 PSCA PSD4 PSG1 PSG11 PSG2 PSG3 PSG6 PSG7 PSMA6 PSTPIP2 PTBP1 PTF1A PTGER1 PTGER2 PTGER4 PTGS2 PTH2R PTPN2 PTPRF PTPRJ PXDN PXMP4 QTGAL RAB33A RAC2 RAI1 RAPGEF5 RARA RASA3 RASGEF1C RBM20 RBM24 RBM28 RBP4 RCVRN REC8 RELN RELT RET RFX2 RFX4 RGS22 RHBG RIMS2 RIN1 RIPOR1 RNF212 RNF217 RNF222 RNF223 RNH1 RNLS ROPN1B RPGRIP1 RPN1 RPRM RPRML RPS6KA3 RSPH14 RSPO2 RTN4RL1 RUFY1 RUFY4 RUNX3 RXRA S100A8 S1PR4 SACK1F SALL3 SALL4 SARDH SARM1 SAT1 SCARF2 SCGB3A1 SCHIP1 SCUBE3 SDC2 SDR42E1 SEC31B SELENOV SEMA4A SEPTIN9 SERP2 SERPINE1 SERTAD3 SETBP1 SF3A3 SFMBT1 SFMBT2 SFRP1 SGCD SH2B2 SH2D3A SH3BP4 SHANK2 SHB SHF SHMT2 SHOX2 SHROOM3 SHROOM4 SIM1 SIM2 SIRPA SIRPD SIRPG SIX1 SIX2 SIX6 SLC10A4 SLC16A11 SLC16A8 SLC18A2 SLC19A1 SLC22A2 SLC25A10 SLC26A1 SLC2A10 SLC2A14 SLC2A3 SLC30A10 SLC32A1 SLC35F1 SLC39A10 SLC49A3 SLC4A11 SLC5A5 SLC67A1 SLC6A14 SLC6A17 SLC8A1 SLIT3 SMAD7 SMIM24 SMOC1 SNAPC1 SNTB1 SOST SOX11 SOX17 SOX18 SOX2 SOX3 SP5 SP9 SPACA4 SPAG6 SPATA31E1 SPDYA SPIN4 SPMIP5 SPOCK2 SPON1 SPON2 SPTBN4 SRGAP3 SRPX SRXN1 SSBP3 SSTR3 SSTR4 ST3GAL4 ST6GAL2 ST8SIA6 SULF2 SULT1A1 SULT2B1 SVOPL SYCN SYNM SYT10 SYT14 SYT7 SYT8 SYT9 SYTL3 TAC4 TACC2 TAF1B TAFA5 TAGLN3 TAMALIN TBC1D30 TBR1 TBX1 TBX4 TC2N TCAF1 TCERG1L TCF15 TCF21 TCF24 TCHH TDRD10 TDRD5 TEAD2 TENT4A TET3 TEX22 TFAP2C THSD1 TIAM1 TIGD7 TIMP3 TJP2 TLX2 TLX3 TM6SF2 TMC6 TMEM106C TMEM130 TMEM14C TMEM238L TMEM53 TMEM72 TNFRSF25 TNFSF14 TNFSF9 TNK1 TNNT3 TNRC6C TNXB TOM1L2 TOMM40 TP53TG3B TP53TG3C TPCN1 TPGS1 TPPP TRAPPC9 TRIM2 TRIM5 TRIM56 TRIM6 TRIM71 TRIM73 TRIM74 TRIM9 TRPA1 TRPM4 TRPT1 TSLP TSPAN10 TSPAN32 TSPAN4 TSPYL5 TUBA3E TUBB8 TUBGCP3 TUSC1 TWIST1 TWIST2 UBASH3B UCN ULBP1 USP40 USP6 UTF1 UTRN VASP VAV1 VAV2 VAV3 VGF VIPR2 VSIG10L VSX1 VWA5B1 VWC2 VXN WFS1 WNK2 WNK4 WNT1 WNT7B WWC1 XG XKR4 XPA XYLT2 YBX2 ZACN ZCCHC3 ZDHHC11 ZIC3 ZNF148 ZNF292 ZNF32 ZNF329 ZNF331 ZNF354A ZNF414 ZNF469 ZNF513 ZNF521 ZNF558 ZNF692 ZNF718 ZNF750 ZNF75D ZNF765 ZNF808 ZNF875 ZSCAN10 ZSCAN30 ZSCAN31 ZXDA

Column: 41467_2020_20492_MOESM6_ESM.xlsx-hypometh_DMR_CHALM-Unnamed_1
Caption: DMRs between LUAD and SCLC using both the traditional and CHALM methods (Supplementary Data **3**)  Supplementary Data 3
Genes (1389): AARD ABHD5 ACAN ACE ACHE ACSS1 ACTL6B ADAM11 ADAM22 ADAM23 ADAMTS1 ADAMTS14 ADAMTS17 ADAMTS18 ADAMTS2 ADAMTS20 ADAMTS3 ADAMTS5 ADAMTS8 ADAMTSL3 ADAMTSL5 ADARB2 ADCY1 ADCY2 ADCY4 ADCY5 ADCY8 ADCYAP1 ADCYAP1R1 ADD2 ADGRB1 ADGRL1 ADRA2A ADRB1 AFAP1L2 AFF2 AGAP2 AGBL4 AGRN AGTR1 AJAP1 ALDH1A3 ALDH3B2 ALG10 ALG10B ALK ALKAL1 ALOX15 ALX3 ALX4 AMER2 AMN AMOTL2 AMZ1 ANK1 ANKLE1 ANKRD30BL ANKRD33 ANKRD33B ANKRD34A ANKRD34B ANKRD60 ANKS1B ANOS1 ANTXRL AP3B2 AP3M2 APC APC2 APOB AQP5 ARC ARHGAP36 ARHGAP6 ARK2C ARL10 ARNT2 ARSD ASB7 ASCL1 ASPNAT ASS1 ASTN1 ASTN2 ASXL3 ATCAY ATOH1 ATP1B2 ATP2A1 ATP5ME ATP6V1H ATP8A2 ATP8B2 ATRNL1 AXL B3GAT2 B3GNT4 BAALC BAGE BARHL1 BARHL2 BARX1 BCAN BCL11B BCL2 BCOR BCR BDNF BEND4 BEND5 BEND7 BEX1 BEX4 BHLHE22 BHLHE23 BICC1 BMP3 BMP7 BMP8A BMPER BNC2 BRINP1 BRINP2 BRSK2 C11orf87 C12orf42 C12orf56 C12orf75 C14orf180 C19orf81 C1QL1 C1QL2 C3orf80 C8orf88 CA10 CA4 CABP7 CACHD1 CACNA1B CACNA1C CACNA1D CACNA1E CACNA1H CACNA1I CACNA2D1 CACNA2D3 CACNB2 CACNG4 CACNG6 CADPS CALCB CALN1 CALY CAMK2B CAMK2N1 CAMK2N2 CAMK4 CAMKV CAND2 CBFA2T3 CBLN1 CBLN2 CBLN4 CBX3 CCBE1 CCDC13 CCDC177 CCDC178 CCND1 CD163L1 CD200 CD247 CD300LG CD34 CD8A CDC42EP4 CDCA4 CDH11 CDH2 CDH20 CDH22 CDH23 CDH4 CDH6 CDH7 CDH8 CDHR1 CDK5R2 CDKN1C CELF2 CELF4 CELF5 CEMIP2 CGREF1 CHAT CHD5 CHGA CHMP6 CHODL CHP2 CHRM1 CHRM4 CHRNA3 CHST1 CHST2 CHST7 CHST8 CHST9 CIBAR1 CIDEA CITED4 CKB CLEC4C CLSTN2 CLSTN3 CLVS2 CNGA3 CNIH3 CNKSR2 CNNM1 CNPY1 CNR1 CNRIP1 CNTFR CNTN1 CNTN3 CNTN4 CNTNAP2 CNTNAP5 COCH COL12A1 COL15A1 COL18A1 COL19A1 COL20A1 COL23A1 COL25A1 COL2A1 COL5A1 COL6A1 COL9A3 COLEC12 COLGALT2 COMP COX8C CPLX2 CPNE8 CPNE9 CPT1A CPXM1 CPZ CRACDL CRACR2A CRCT1 CRHBP CRHR2 CRMP1 CRTAC1 CSMD1 CTAGE1 CTBP2 CTNNA2 CTTN CTTNBP2 CTXND1 CUX2 CXCL12 CXCR4 CXXC1 CYP26A1 CYP26B1 CYP2B6 CYP2E1 CYP2F1 CYP2U1 CYP2W1 CYP4F2 CYP4F22 CYS1 CYYR1 DAB1 DACH1 DACH2 DACT1 DBH DBX1 DBX2 DCHS1 DCLK3 DCP1B DDX25 DDX31 DEGS2 DEK DENND2A DEUP1 DGKE DGKI DGKK DIABLO DIPK1C DISP3 DIXDC1 DKK1 DLEC1 DLGAP1 DLGAP3 DLGAP4 DLK1 DLL1 DLL3 DLL4 DLX1 DLX2 DLX6 DMRT1 DMRTA1 DNAH9 DNAJC6 DNMT3A DOK5 DOK7 DPP6 DPY19L2 DRC11 DRD2 DSCAML1 DTNA DUOX2 DUSP22 DYNC1I1 DZIP1 EBF1 EBF2 EBF3 EBLN1 ECEL1 EDIL3 EDN2 EDN3 EDNRB EFCAB11 EFCC1 EFHD1 EFNA2 EFNB2 EFS EGFLAM EGR2 EGR4 EIF4E3 EIF5A2 ELAVL2 ELAVL3 ELAVL4 ELFN1 ELOVL3 ELOVL4 EMILIN2 EML6 EMX1 EMX2 EN1 ENPP7 ENTREP2 EOMES EPB41L2 EPHA10 EPHA3 EPHA4 EPHA7 EPHA8 EPHB1 ERC2 ERCC6L ERFE ERG ERVV-2 ESR1 ESRRB ESRRG ETNK2 EVC2 EVX2 EXOC3L2 EYA2 EYA4 EZHIP F2R F7 FAM110B FAM120B FAM131A FAM135B FAM163A FAM171A1 FAM222A FAM43A FAM43B FAM47C FAM53A FAM78A FAM78B FAR2 FAT3 FAT4 FBN1 FBN2 FBXL7 FBXO39 FBXO41 FCGBP FCGR2A FCRLB FEZ1 FEZF1 FEZF2 FFAR4 FGF12 FGF14 FGF18 FGF19 FGF20 FGF3 FGFR2 FGFR3 FHL1 FIGLA FLI1 FLT1 FLT3 FMN2 FOXB1 FOXB2 FOXC1 FOXD1 FOXD3 FOXD4 FOXD4L1 FOXE1 FOXF2 FOXG1 FOXI2 FOXK2 FOXL1 FOXL2 FOXN3 FOXQ1 FREM2 FREM3 FREY1 FRMD4A FRMD4B FRMPD4 FSCN1 FSCN2 FST FUT4 FXYD5 FYN FZD10 FZD2 FZD9 GABBR2 GABRA5 GABRB1 GABRB2 GABRB3 GAD1 GAD2 GALC GALNT13 GALNT16 GALNT17 GALNTL6 GALR2 GAS1 GAS7 GATA5 GATA6 GATM GBX2 GCGR GDF1 GDF6 GDF7 GDNF GFI1 GFRA1 GFRA3 GINS2 GJA3 GJB2 GJD2 GLB1L3 GLDC GLI3 GLIS1 GLT1D1 GNAL GNAO1 GNAS GNG4 GOLGA3 GOLGA6L7 GPC1 GPC3 GPC4 GPC6 GPR101 GPR12 GPR139 GPR149 GPR150 GPR156 GPR158 GPR176 GPR37 GPR75-ASB3 GPR83 GPR88 GPRASP1 GPRIN2 GPRIN3 GPX7 GRIA2 GRIA3 GRIA4 GRID1 GRID2 GRID2IP GRIK1 GRIK4 GRIN2A GRIN2B GRIN3A GRK3 GRM8 GRP GSC GSDME GSG1L GSPT2 GSX1 GSX2 GUCY1A2 GUCY1B1 H2AC11 H2AC25 H3C7 H4C5 HAAO HAND1 HAND2 HAPLN1 HAS2 HBM HBQ1 HDAC9 HDGFL3 HECW1 HELT HERC5 HES2 HES6 HIC1 HMCN2 HMX1 HMX3 HOXA10 HOXA11 HOXA13 HOXA3 HOXA6 HOXB13 HOXB2 HOXB4 HOXB7 HOXB9 HOXC12 HOXD11 HOXD3 HRH3 HRK HS3ST2 HS3ST3A1 HS3ST3B1 HS3ST4 HTR1E HTR1F HTR6 HTR7 ID4 IGF2 IGF2BP1 IGF2BP3 IGFBP3 IGSF21 IGSF9B IHH IKZF1 IL1RAP INA INSIG2 INSM1 INSM2 IQSEC1 IQSEC3 IRF4 IRF8 IRGC IRX1 IRX2 IRX4 IRX6 ISG15 ISL1 ISM1 ISM2 ISOC2 ISYNA1 ITGA8 ITGA9 ITLN2 JAM2 JAM3 JPH3 KANK3 KANK4 KCNA1 KCNA5 KCNA6 KCNB2 KCNC2 KCND2 KCNG2 KCNH3 KCNH4 KCNH5 KCNH8 KCNIP1 KCNIP2 KCNJ12 KCNJ18 KCNJ3 KCNJ4 KCNJ9 KCNK10 KCNK12 KCNK13 KCNK2 KCNK3 KCNK9 KCNMA1 KCNN2 KCNN3 KCNQ5 KCNS2 KCNT1 KCNV1 KCTD1 KCTD12 KCTD19 KCTD8 KDM2A KHDRBS2 KIAA1217 KIAA1614 KIAA1755 KIF1A KIF26A KIF5C KISS1R KIT KIZ KLF12 KLF14 KLHL14 KLRG2 KNDC1 LAMA1 LANCL3 LARP6 LBH LBX1 LDLRAD4 LEF1 LEPR LGI4 LHFPL2 LHFPL3 LHFPL4 LHX1 LHX2 LHX3 LHX4 LHX5 LHX6 LHX8 LHX9 LIN7A LINGO1 LINGO2 LMF1 LMF2 LMO7 LMX1A LMX1B LOX LPA LPAR3 LPL LPO LRATD1 LRFN1 LRFN2 LRFN5 LRRC38 LRRC3B LRRC7 LRRC71 LRRC9 LRRK1 LRRN1 LRRTM1 LTK LY6H LYPD5 LYPD6 LYSMD4 MAB21L1 MACF1 MACROH2A2 MAD2L2 MAFA MAFB MAP1B MAP3K15 MAP3K7 MAP7D3 MAP9 MARCHF11 MARCHF4 MARCKS MBL2 MC5R MCF2L MCOLN2 MED12L MED16 MEDAG MEGF10 MEGF11 MEIOC MEIS2 MEIS3 MEOX2 MERTK MEST METRNL METTL24 MEX3A MEX3B MFAP3L MGA MGST2 MICALL2 MICU3 MINAR1 MKRN3 MMD2 MME MMP2 MNS1 MOS MPDZ MPPED1 MPPED2 MRAP2 MROH5 MSX1 MSX2 MTCL2 MTMR7 MXRA8 MYADM MYH13 MYO16 MYOD1 MYRIP N4BP1 N4BP2L1 NACAD NALCN NALF1 NAPSA NAT16 NAV2 NBEA NCAM2 NCAN NDRG4 NEFM NELL1 NETO1 NEURL1 NEUROD1 NEUROD2 NEUROG2 NEUROG3 NEXMIF NFASC NFATC1 NFIA NFIB NGB NGFR NHLH2 NHSL1 NID1 NID2 NIPAL4 NKAIN3 NKX1-1 NKX2-2 NKX2-5 NKX2-6 NKX3-2 NKX6-2 NLGN1 NLGN4X NLRP6 NMNAT2 NOG NOL4 NOTO NOTUM NPAS4 NPBWR1 NPPC NPTX1 NPTX2 NPY1R NPY4R NPY5R NR2E1 NR2F2 NRCAM NRG1 NRG3 NRIP3 NRN1 NRTN NRXN2 NSG1 NTF3 NTM NTNG1 NTNG2 NTRK3 NTSR1 NUDT10 NUDT11 NWD2 NXPH2 ODAD2 OLFM1 OLIG1 OLIG2 OLIG3 ONECUT1 ONECUT2 ONECUT3 OPCML OPRD1 OR1F1 OR1M1 OR2V1 OR4C46 OSTM1 OTOP2 OTOP3 OTP OTUB1 P2RX2 P2RY1 PAK5 PAQR6 PAQR9 PARP11 PAX2 PAX5 PAX6 PAX7 PAX9 PCDH11X PCDH17 PCDH19 PCDH8 PCDH9 PCDHGC3 PCDHGC5 PCLO PCSK1 PCSK1N PCSK6 PDE10A PDE1C PDE4A PDE4B PDE4D PDE8B PDGFRA PDX1 PDXK PDZRN3 PDZRN4 PEAK3 PEG3 PENK PER1 PEX5L PFKP PGAP4 PGCKA1 PGR PHACTR1 PHACTR3 PHF21B PHF24 PHOSPHO1 PHOX2B PHYKPL PIEZO2 PIK3R5 PIRT PITX2 PKIA PKN2 PKNOX2 PLAAT5 PLCB4 PLD4 PLEKHG4B PLEKHO1 PLG PLPPR4 PLXDC2 PLXNA4 PLXNC1 PNMA3 PNMA8A PODN PODXL2 POTEA POU3F1 POU3F2 POU3F3 POU4F1 POU4F2 POU4F3 PPM1A PPM1N PPP1R14C PPP1R1B PPP2R2B PPP4R3A PPY PRDM12 PRDM13 PRDM14 PRDM6 PRDM8 PREX2 PRICKLE1 PRKG1 PRKG2 PRLR PRMT6 PRMT8 PROB1 PROCA1 PROKR2 PROM1 PROX1 PRPH PRR18 PRR5 PRR5L PSD2 PSG7 PTCH1 PTCHD1 PTCHD4 PTF1A PTGER2 PTH1R PTH2 PTH2R PTP4A3 PTPN5 PTPRO PTPRT PTPRZ1 PURG PXDN QPCT RAB33A RAB39A RAI2 RALYL RAP1GAP2 RASAL3 RASGRF1 RASIP1 RASL10A RASL11B RASSF2 RBFOX1 RBM11 RBM20 RBM24 RBM28 RCVRN RELN RET RFX4 RGPD3 RGPD5 RGS6 RGS7 RGS9BP RIC3 RIMS2 RIMS4 RIPOR1 RIPPLY2 RNASE1 RNF150 RNF157 ROBO1 ROBO2 ROBO3 ROR2 RORA RPRM RRAGC RRP15 RSPO1 RSPO2 RTL5 RTN1 RUNDC3B RUNX1T1 RXFP3 SALL1 SALL3 SARM1 SATB2 SCD5 SCG3 SCHIP1 SCN3B SCN8A SCRT1 SCUBE3 SDC2 SDK2 SEC31B SEC61B SELENOV SEMA5A SEMA6A SEMA6D SETBP1 SEZ6L SFMBT2 SFRP1 SFRP2 SFRP5 SGCD SGCG SGCZ SH2D3C SH3GL3 SH3RF3 SHF SHISA2 SHISA3 SHISA8 SHISA9 SHISAL2B SHOX2 SIM1 SIX1 SIX2 SIX4 SIX6 SKOR1 SLC10A4 SLC12A5 SLC16A8 SLC17A7 SLC19A1 SLC1A2 SLC22A17 SLC22A2 SLC25A46 SLC2A14 SLC2A3 SLC32A1 SLC35D3 SLC35F1 SLC35F4 SLC38A4 SLC45A4 SLC47A1 SLC4A11 SLC4A8 SLC5A5 SLC5A7 SLC6A1 SLC6A15 SLC6A17 SLC6A2 SLC7A14 SLC8A1 SLC8A3 SLC9A3 SLIT2 SLIT3 SLITRK3 SLITRK4 SLITRK5 SMPD3 SMTNL2 SNAP91 SNCAIP SNX22 SNX32 SOCS1 SOCS2 SOFU1 SORCS3 SOX1 SOX11 SOX14 SOX17 SOX18 SOX21 SOX3 SPIN4 SPOCK1 SPON1 SPON2 SPSB4 SPTBN4 SRGAP3 SRPX SRRM4 SSTR1 SSTR2 ST6GAL2 ST6GALNAC5 ST8SIA2 ST8SIA3 ST8SIA5 ST8SIA6 STAC2 STK32B STK33 STMN2 STMN3 STMND1 STOX2 STUM STX1B STXBP6 SULF2 SULT4A1 SUSD4 SUSD5 SV2C SVEP1 SVOPL SYBU SYCN SYN1 SYN2 SYN3 SYNDIG1 SYNDIG1L SYNM SYPL2 SYT14 SYT15 SYT2 SYT3 SYT6 SYT9 TACC2 TAFA4 TAFA5 TAL2 TAMALIN TBC1D30 TBX3 TBX4 TBX5 TCERG1L TCF15 TCF24 TDRD10 TEKTL1 TENM3 TENM4 TET3 TEX13C TFAP2C TFAP2D TH THSD1 THSD7B TIAM1 TIAM2 TIMP3 TJP1 TJP2 TLE4 TLR4 TLX2 TLX3 TM6SF1 TMEM108 TMEM130 TMEM132C TMEM132D TMEM14C TMEM150C TMEM178A TMEM178B TMEM179 TMEM181 TMEM200C TMEM215 TMEM229A TMEM235 TMEM263 TMEM59L TMEM74 TMEM86A TMSB15A TMSB15B TMTC1 TNFRSF11A TNFRSF25 TNFRSF8 TNFSF9 TOX TPBGL TPM1 TRAPPC9 TRH TRHDE TRIM71 TRIM72 TRIM9 TRPC4 TRPC6 TRPM2 TSLP TSPAN2 TSPAN32 TSPAN4 TSPAN9 TSPEAR TSPYL5 TSSC4 TTBK1 TTC34 TTYH3 TUBB2B TUBB6 TUBB8 TUNAR TUSC1 TUSC3 TWIST1 TWIST2 UBASH3B UBE2QL1 UGT8 ULBP1 UMOD UNC13A UNC5A UNCX USP40 USP44 UTF1 VAMP3 VANGL2 VAT1L VAX2 VGF VGLL3 VSTM2A VSTM2B VWA5B1 VWC2 WASF3 WDR86 WNK3 WNK4 WNT1 WNT2 WNT3A WNT9B WTIP XIRP2 XKR4 XKR6 XKR7 XPA ZCCHC2 ZDHHC15 ZDHHC22 ZEB1 ZFHX3 ZFHX4 ZFP2 ZFP28 ZFP3 ZFP37 ZFP69 ZFPM2 ZFTA ZIC2 ZIC3 ZIC4 ZIC5 ZKSCAN7 ZNF215 ZNF239 ZNF280B ZNF287 ZNF329 ZNF331 ZNF354C ZNF385B ZNF423 ZNF43 ZNF439 ZNF469 ZNF483 ZNF501 ZNF536 ZNF549 ZNF558 ZNF568 ZNF570 ZNF572 ZNF582 ZNF583 ZNF594 ZNF606 ZNF621 ZNF624 ZNF625 ZNF660 ZNF680 ZNF682 ZNF695 ZNF732 ZNF737 ZNF75A ZNF765 ZNF780B ZNF793 ZNF804A ZNF804B ZNF808 ZNF835 ZNF853 ZSCAN12 ZSCAN23 ZSCAN31 ZXDA ZYG11A
